Source: Rummagene, which extracts columns of genes from supplementary tables. Genes are given as human symbols even where the study used another organism, and not in the table's order.

Genes (5): SMAD4, KRAS, TP53, GATA6, CDKN2A
Column: 432_2023_Article_5149.nxml--Genes
Caption: the potential as a non-invasive prognostic biomarker, once more sensitive assays are developed (Table **2**)  Genes, proteins, and RNA biomarkersCA19.9KRASP53SMAD4p16INK4AMLH1, MSH2, MSH6, PMS2mGPS- Albumin, CRPhENT1GATA6

Genes (5): GATA6, SLC29A1, SMAD4, TP53, KRAS
Column: 432_2023_Article_5149.nxml--Proteins

Paper: PMC10587199
